Paper: PMC6703857
Source: Rummagene, which extracts columns of genes from supplementary tables. Genes are given as human symbols even where the study used another organism, and not in the table's order.

Column: v1.xml-Table_2-Gene
Genes (16): ACP1 PTEN PTPN1 PTPN11 PTPN12 PTPN13 PTPN2 PTPN22 PTPN4 PTPN6 PTPN9 PTPRA PTPRB PTPRC PTPRE PTPRJ
